Paper: PMC4234455
Gene lists read by software from the paper's tables and supplementary files (Rummagene). Names were converted to human gene symbols, whatever the organism studied; row order is not kept.

Column: 1471-2164-15-282-S1.docx-0-Gene
Caption: or have evidence for biologically plausibility of being involved in AD (see Additional file **1**)  Additional file 1Top 25 SNPs as ranked by each algorithm (chi squared, SWRF, LR, and LP) on two LOAD datasets (TGen and ADRC). Each SNP rsID is listed with the associated chromosome and gene, as well as any connection to LOAD in the literature  Click here for file
Genes (12): ALPL, APOE, BMPER, IL34, LRRC4C, NRCAM, PRKG1, RBM20, SLCO3A1, TMEM87A, VWC2, ZFP64

Column: 1471-2164-15-282-S1.docx-1-Gene
Genes (8): APOC4, APOE, IGFN1, KDM4C, NDRG1, PIN1, TOMM40, ZNF433

Column: 1471-2164-15-282-S1.docx-2-Gene
Genes (10): APOE, DCC, EML5, GABBR2, GPC5, MMRN1, NTM, PDGFC, TMTC2, ZBTB10

Column: 1471-2164-15-282-S1.docx-3-Gene
Genes (12): APOE, BTRC, CCDC174, KIAA1217, MAGI2, MYF5, MYO3A, NEU2, SLC9A2, SPATA16, SYT16, ZNF318

Column: 1471-2164-15-282-S1.docx-4-Gene
Genes (12): APOE, BMPER, FBXO28, GXYLT2, LRMDA, MAPK4, MBIP, PRKG1, RCL1, RGS7, STAU2, VWC2

Column: 1471-2164-15-282-S1.docx-5-Gene
Genes (10): ACACB, APOE, ECI1, IGFN1, PIN1, PYHIN1, RAB31, STAP1, TOMM40, TRAPPC9

Column: 1471-2164-15-282-S1.docx-6-Gene
Genes (10): APOE, CBFA2T2, FOXN3, FSTL4, GABBR2, GRM5, MAPK4, RBFOX1, RCL1, TLE1

Column: 1471-2164-15-282-S1.docx-7-Gene
Genes (5): KCNK9, KDM4C, LTA4H, NFIA, RAB23
